Paper: PMC13800789
Gene lists read by software from the paper's tables and supplementary files (Rummagene). Names were converted to human gene symbols, whatever the organism studied; row order is not kept.

Column: v1.xml-Table_3-Gene
Genes (6): TNFSF10 ABCB1 STMN1 SLC16A1 IGFBP3 CLU

Column: v1.xml-Table_4-Gene
Genes (9): NTNG1 ADGRL2 UBR5 MAT2A CHD2 TRIM33 CTNND1 MYO6 KIAA1217

Column: v1.xml-Table_6-Sense_Gene
Genes (6): RAB30 UCHL1 ATP1B3 MME CIRBP SLC16A1
